Paper: PMC9310595
Source: Rummagene, which extracts columns of genes from supplementary tables. Genes are given as human symbols even where the study used another organism, and not in the table's order.

Column: EJH-109-31-s001.xlsx-Sheet1-Unnamed_1
Caption: analyzed further (Table 1 shows the first 50 genes on the list and Table **S1**)  Table S1  Click here for additional data file
Genes (188): PSAP TMED10 HNRNPH1 GNAS TMSB4X EGR1 TPT1 MZB1 NPM1 CCND1 OST4 PFN1 IFITM1 BTF3 SEC61G CD48 TOMM7 FTH1 CD53 HNRNPC UBL5 COX7C HM13 HSP90B1 SRGN XBP1 UBB MCL1 DAD1 GABARAP FKBP11 POU2AF1 PSMB4 HSPA8 PFDN5 CCNL1 DERL3 SPCS2 EVI2B RHOB SSR3 CUTA IGLL5 OGT IER2 CDV3 RGS1 TMEM259 FOSB SSR2 TXNDC5 HSP90AB1 TSC22D3 SDC1 CNBP CD74 STT3A CFLAR YPEL5 SLAMF7 CXCR4 COX4I1 TMEM59 MYL6 PELI1 GSTP1 NFKBIA CYBA SNRNP70 MEI1 SIK1 GAPDH CLPTM1L CST3 DDX17 DDX5 TPM4 EDF1 SERF2 COMMD3 UBC VIM SLC25A6 HNRNPA1 HLA-E FTL PLPP5 PDIA3 UQCRH PPIB FKBP2 PPP1R15A HBB PDIA6 HSPA5 SERP1 ATF4 HNRNPA2B1 TRIB1 TRAM1 H1-10 HLA-A CALR PRDX4 TNFRSF17 JUN ACTG1 RBM39 ATP5MC2 CANX MIF S100A9 ITM2C SEC61B LGALS1 LMAN2 UBE2J1 PTMA KLF2 S100A6 DPP7 CFL1 PIM2 SRRM2 SEC61A1 ATP5MF ITM2B SRPRA JCHAIN HLA-B ATP5F1A B2M MYDGF SPCS1 OAZ1 ITGB7 PPIA ARF1 FOS BTG2 SARAF IFI6 COX8A PTP4A3 SRSF5 ATP5MG S100A8 ATP5F1B HNRNPK P4HB ACADVL H1-2 SUB1 RABAC1 DUSP5 CD63 NME2 LDHA CITED2 PCBP2 ZFP36 SPCS3 CLIC1 HINT1 ATP5ME HLA-C H3-3B KRTCAP2 NACA ACTB KLF6 HDLBP ALDOA DUSP1 JUNB SAT1 SRSF2 TXNDC11 TMSB10 COX5A TMED9 TP53INP1 TMBIM6 DDOST TMEM258 ERGIC3 UBALD2 BSG

Column: EJH-109-31.nxml--GENE_name
Caption: one hundred and 29 of the next two hundred mRNAs were deleted. The remaining **1**  List of highly expressed genes in samples of purified primary myeloma cells, ranged by expression levelB2MIGJTPT1HLA‐BTXNDC5HLA‐CFTLMZB1HSP90B1FOSDDX5MCL1XBP1JUNTSC22D3CYBADERL3NACAVIMFOSBCD74PPIBACTBHLA‐AH3F3BHSPA8DUSP1HNRNPH1TMSB10ITM2CPPIAUBCCOX7CJunDHSPA5HNRNPA1GAPDHOAZ1SPCS1ATF4PSAPH1FXGNASSEC61BTMBIM6ACTG1TMSB4XNFKBIATRIB1CCNL1
Genes (46): FOS FTL FOSB SPCS1 HNRNPA1 TSC22D3 H1-10 HSPA8 TMSB4X CCNL1 DERL3 SEC61B CYBA CD74 PPIA B2M MCL1 ATF4 JUN TPT1 DDX5 GNAS PSAP TXNDC5 NFKBIA OAZ1 COX7C TMSB10 TRIB1 ACTG1 ACTB H3-3B GAPDH HNRNPH1 HSPA5 PPIB MZB1 XBP1 HSP90B1 ITM2C UBC DUSP1 NACA VIM JCHAIN TMBIM6
